Paper: PMC3457683
Gene lists read by software from the paper's tables and supplementary files (Rummagene). Names were converted to human gene symbols, whatever the organism studied; row order is not kept.

Column: ECAM2012-508972.nxml--Abbreviation
Caption: to pinpoint 22 differentially expressed proteins and to carry out mass spectrometry on them (**Table 1**)  Proteins showing altered abundance after treatment with either the LR extracts or shikonin compared to the DMSO control and identified by LC-MS/MSGSTP1IF5A1PRDX2ACTBTCPBGLRX3TCTPCOF1ALBUMARE1CLIC1SODCNME1ARPC5STMN1ADI1LEG1PSME1ANXA5PRDX4PGK1YWHAE
Genes (16): ACTB, ADI1, ANXA5, ARPC5, C6orf58, CLIC1, GLRX3, GSTP1, NME1, PGK1, PRDX2, PRDX4, PSME1, STMN1, TPT1, YWHAE
